Gene lists read by software from the paper's tables and supplementary files (Rummagene). Names were converted to human gene symbols, whatever the organism studied; row order is not kept.

Genes (14): JAK1 CAMK2D ULK3 CSNK1E TBK1 CSNK1D MTOR ATR PRKAA1 MAP2K1 MINK1 PTK2 IKBKE PRKDC
Column: oncotarget-08-103014-s005.xlsx-string_interactions-node1
Caption: BSKs. Using STRING analysis, we identified mTOR as a potential signaling node (Figure 2D, **Supplementary Table 4**)

Genes (18): MAP2K1 PTK2B TBK1 MAP2K2 PTK2 MAP4K4 CSNK1D ATR PRKAA1 ATM AXL CAMK2D CAMK2G MTOR MET FER PRKDC JAK1
Column: oncotarget-08-103014-s005.xlsx-string_interactions-node2
Caption: BSKs. Using STRING analysis, we identified mTOR as a potential signaling node (Figure 2D, **Supplementary Table 4**)

Genes (51): MTOR PTK2B ULK3 EGFR TNK2 STK33 ILK JAK2 LYN MAP3K20 CDC42BPB ITGAL ATM EPHB2 SIK2 YES1 TYK2 PRKDC TEC CDC42BPA AURKA MERTK EPHB4 GAK TNIK JAK1 EPHB1 AAK1 ATR MINK1 STK35 EPHA2 ABL1 SRC ACVR1 IKBKE AXL CSK LIMK2 FER BLK SLK TBK1 RIPK2 ABL2 PTK2 STK10 MET COQ8A BMP2K SIK3
Column: oncotarget-08-103014-s003.xlsx-kinase_data-Unnamed_0
Caption: well with in vitro kinase inhibition data for these kinases based on previous studies (**Supplementary Table 2**)

Genes (819): CEBPZ RPS28 NCAPD2 RPLP0 MAP2K1 HNRNPM ALG8 SMC4 RPL12 SLC25A13 SAP30BP PDHB RAB7A IPO5 RER1 DPM1 DNAJC13 LARS1 EIF3I KRT7 NUP107 RPS3A SPTLC1 TSR1 XPO4 TAP2 NSFL1C XPO7 PIGG HSPA5 RPL18A FLNA CAND1 SNRPD3 TMED10 ANXA2 PIGS ACTBL2 RPL30 KRT17 EBNA1BP2 RPS9 H4C1 DARS1 RPL7 SAMM50 DSP TMA16 YWHAQ PSPC1 RPS7 CD44 MET YWHAH PRKAG1 LARP1B FLOT1 STRN HNRNPUL2 STT3B RPL3 ZC3HAV1 TNPO3 NARS1 SACS NUP188 SF3A1 YBX1 PPP1CA HSPA9 SUB1 ILK KPNB1 ILF3 ALYREF ELOVL5 VDAC1 MON2 PCBP1 DOCK4 ABCD3 NCBP1 KHDRBS1 AAAS CCAR2 NOP56 RPS12 TARS1 PSMC1 ERGIC1 HRNR STOML2 BLK EPHB4 INTS1 RPL31 ALG10 DYNC1I2 XPO1 SEC11A SLK RAB5C EPHA2 ERLIN2 RBMX FECH MLST8 SHMT2 CDC73 VAC14 HNRNPA1 DDX18 RRAS2 MYO10 ATM AGPS ATP2A2 RPL13 TM9SF2 SNRNP40 RRP9 EIF2S1 RPL7A YES1 GANAB DNAJA1 KDSR HACD3 DHCR7 MCM2 ULK3 STK10 EIF3M EIF6 PLEC MAP3K20 WDR18 SMARCC2 RAB3B TNPO2 XRCC6 SEC61A2 PCBP2 RAB14 STK33 GNB1 TFRC SRSF6 RPS5 SLC35B2 TUBA1C HSP90B1 CANX FITM2 ATP5F1A COPG1 SLC33A1 ZYX CKAP4 CAMK2D AP2A2 RPL19 SCFD1 MYOF PKM HSPA8 LYN DDX46 PIGK YWHAZ ERMP1 HNRNPU ELMO2 CDS2 EXOSC10 DLAT YWHAE AXL SRSF5 WASHC5 GCDH VDAC3 TIMM50 ACTN4 PRPF19 EIF3A RFT1 MDN1 VDAC2 TUBB IGF2BP2 CAD KRT2 CCT4 NUCLEOLIN C1QBP MYH9 CSNK1A1 ATAD3A RPS25 ICMT SUPT16H BAX PPP1CB PIGU SPTBN1 KDELR3 IPO4 EIF4G1 EPHB2 ENDOD1 SLC35F2 NONO CSK CSNK2A1 CAMK2G RPN2 TOP1 SKIC8 PPP2R1A BAG2 PDCD6IP ATR HNRNPK PABPC1 MACF1 RPL13A RSL1D1 SF3B1 MYADM UBAP2L XPO6 DDX50 TTI1 PSMC2 EIF5B XPO5 HSD17B4 PRKDC TM9SF1 MAP3K2 EFTUD2 TARBP1 CAMK1D DDX3X APH1A CLTC RPL6 RARS1 AP2B1 MED23 PTK2 RPL17 ANXA1 EPHA5 KRT6A PABPC4 EPHB1 MCM4 RPS14 ACSL4 MAP4K3 CLPTM1L KARS1 FYN GAPDH RFC1 KRT9 COG2 RPL8 EIF4G2 APEX1 RPS10 EIF3H NF1 RUVBL1 TBL3 TM9SF4 MYBBP1A TNPO1 MAP4K2 DBN1 SFPQ EIF2S3 EIF1AX TUBB1 URB1 ATP5F1B AHCYL2 THADA ACTC1 RPL18 RAB10 ATP1A1 SRPRA RPL4 RECQL VIM PRPF8 IARS1 HP1BP3 RPF2 FASN TNIK PPAN HDAC2 KNTC1 DDX27 PGRMC1 KRT16 MYO1C RPL35A GAK SLC3A2 ACACA HNRNPAB SRSF3 CAVIN1 EPB41L2 PSMC6 CSTF1 EEA1 SMC2 KDELR1 COPE EEF2 MT-CO2 PTPN1 P4HB HADHA SYVN1 CTNND1 NPM1 MAP3K4 DDX1 TNK2 ECPAS ABCF1 DDX21 EIF3B HSPA4 TMEM165 FRG1 HMGB1 YWHAG EIF2S2 ACTB COG8 AKAP12 PWP1 TRIP13 MMP1 RPL5 RHOF ABL2 NCAPG PSMC5 HNRNPD CDK11A MAPRE1 FLOT2 PNPLA6 GRWD1 CCT8 PDE6D MCM3 RANBP6 ZFR RAB2A DHX36 KPNA2 MSN NOP58 NOP2 PTDSS1 ESYT1 SF3A2 PDHA1 EIF3F HM13 SNRNP200 HNRNPH2 PRPF6 PSMA7 XRCC5 SRSF2 AHNAK SRPRB RPS16 IPO7 EIF4A3 MRPS22 SMARCA4 IQGAP1 SERBP1 HSP90AA1 ABL1 SMARCC1 TRAM2 NUP160 DDX20 COPB1 HEATR5A WEE1 XRN2 CCT6A NACA PDXK RANGAP1 TUFM PRPF4 ACADVL RPL23 RPL27 THOC2 CDC42BPA HSPH1 PARP1 MYH11 RPS6 NAT10 PHGDH STEEP1 RBM39 IL13RA2 TTC27 RPL28 DHX30 FUT8 PRPF40A USP24 SNX9 KRT5 H2BC3 GNAI3 COG6 AP2A1 SLC30A7 MAP2K2 HNRNPR CYB5R3 SIK2 MERTK FUS NBAS RPSA SRSF7 ATP2A1 EEF1G EPRS1 OSBPL8 PDCD11 RAB13 DPYSL3 RPL11 TYK2 GEMIN4 OPA1 RNF121 ZNF326 RAB11A DCD EEF1D DHX15 ARFGEF2 SF3B3 RPL14 BMP2K UBR4 TUBA1B LMAN1 SIN3A KRT6B ANKRD28 POLR1A TUBGCP3 PARVA DDX42 TECR RBM28 SLC16A1 CDC42BPB RPL21 RPL26 GLUD1 NOL6 RPS2 ARFGEF1 MAP4K4 PIGT RUVBL2 IPO9 NKRF SEC22B RPS8 PRDX1 RCL1 DDOST DYNC1H1 SART1 RPS27 NUP155 MYO1B DDX5 RPS23 RPL9 STAU1 ELOVL1 PLRG1 CAPRIN1 MAP3K3 ATP5F1C TRRAP JAK2 COG4 DHX29 ARHGAP29 U2AF1 GYS1 BZW1 TFPI2 XPOT KRT10 LPCAT3 CDC5L H1-5 EGFR RPL15 PTCD3 POLR2B TOP1MT DDX10 RRP12 KHSRP RPL37A TUBA4A LYAR NUMA1 TMEM43 EIF3D PHB2 ARL1 RPS4X PKMYT1 DCTN1 NCKAP1 KRT1 ARAF EPHA4 RCC2 RAB6A HDAC6 U2AF2 MYL6 GCN1 KRT18 HS2ST1 NUP93 KRT14 RSU1 UTP20 SERPINH1 STT3A MAP4K5 YWHAB ATL3 RPL10A HNRNPC COG1 MYO1A RBM34 ENO1 RPL10 FXR1 COPB2 CAV1 H1-3 CSE1L RABL3 PDCD6 NDC1 COG3 ILF2 FBL RPS13 SLC5A6 RPN1 RTN4 BRIX1 EI24 NUP98 HNRNPL CPSF1 TUBB6 DHCR24 SURF4 RPS18 PUF60 HNRNPA2B1 H1-2 MAP2K5 RPS3 CSNK1D FER NUP205 MCM7 ITGA2 LARP7 RANBP2 EZR TBK1 TMEM33 PSMD3 ZW10 NAA15 PTK2B KTN1 CYFIP1 LMNA TNC PAF1 HNRNPH1 PSMC3 EIF3C PDIA3 POP1 KRT15 RPS20 RAB1A HSP90AB1 MAP3K1 SLC2A1 GNL3 CCT3 COG5 DHX9 SF3A3 SLC25A5 PDIA6 DDX6 CEPT1 COG7 DDB1 CTTN LRRC47 TMED9 DDX17 GOLGB1 TUBB4A CAMK2A URB2 KIF5B HSPD1 ACSL3 FEN1 MCM6 PDE12 STOM NCEH1 ATAD3B IGF2BP1 PES1 MYO1E LIMA1 RPS19 IPO11 HNRNPUL1 PLIN3 PSMD1 FMNL3 FTSJ3 SNU13 STK35 PPP6R3 SLC25A3 LGALS3BP RBM14 DNAJC10 COX4I1 CALD1 BCAP31 JAK1 MTREX FAM120A SYNCRIP PSMD2 RBM25 RPL22 PTDSS2 NSF SF3B6 RPL24 ATP5PO EIF3L APOB SPTAN1 HNRNPA3 SLC25A6 GNAI2 EEF1A1 EXOSC7 MTHFD1 KRT8 TRIM28 SEC61A1 TUBB4B DERL1 SF3B2 RPS24 EIF3G FLNB RPS27A EIF3E PRKAA1 MT-ND5 STK4 NAP1L1 FRYL TGM2 HNRNPDL TPD52L2 MTOR KRT77 TM9SF3 PHB1 LAS1L TCERG1 MBOAT7 DDX47 SOAT1 IFI16 LARP1 CYFIP2 LRRC59 HADHB GFPT1 SRC CIP2A TLN1 BAG6 TPR DRG1 GOLIM4 RBBP7 FAR1 CSNK1E SIGMAR1 RAN CCN1 VARS1 SLC38A2 RPL23A EFHD2 AGK PTBP1 GTF3C3 HSD17B12 ERLIN1 AP2M1 DDX24 SIK3 TRAF7 SLC7A5 SLC35E1 SLC1A5 IPO8 RACK1 LTN1 UGGT1 KRT6C EIF4A1 VCP SEC61B MATR3 SNRPB2 U2SURP HDAC1 PSMD11 SNRPA1 CTR9 MYH10 MINK1 ACTL6A UTP25 PAK1IP1 CCT7 EPG5 ACTN1 YBX3 RRBP1 PUM3 GPHRA SLC16A3 FLNC PRKCD CERS2 SRSF1 AAK1 UPF1 HEATR1 PPP6C FN1 RPL38 PPIB STRAP RPS11 MVP SLC25A12 TMEM41A LRPPRC IKBKE COPA EWSR1 SEC31A NOL10 RPL27A CLN6 MSH6 LASP1
Column: oncotarget-08-103014-s004.xlsx-2017-05-15_dataTable-PreyGene
Caption: bait to determine the differential drug profile of bosutinib by SAINTexpress (and vice versa) **Supplementary Table 3**

Paper: PMC5732707
